Source: Rummagene, which extracts columns of genes from supplementary tables. Genes are given as human symbols even where the study used another organism, and not in the table's order.

Genes (18): UBE2Z, TP53, UBA3, UBE2G1, WWP1, UBE2G2, BRCC3, HERC5, UBE2W, SKP2, UBA2, NEDD8, ANAPC11, CUL4B, MIB1, UBE2J1, UBE2E3, FBXO4
Column: main.nxml--2_-Avg_Delta_Ct
Caption: in PfHz-treated cells relative to the control group after 9 h for three genes (**Table 1**)  Ubiquitination mRNA transcript levels between Control (non-stimulated) and PfHz stimulated PBMCsSymbolFBXO4HERC5NEDD8UBE2E3UBE2J1UBE2WANAPC11BRCC3CUL4BMIB1SKP2TP53UBA2UBA3UBE2G1UBE2G2UBE2ZWWP1

Paper: PMC8761598
